Paper: PMC10905922
Source: Rummagene, which extracts columns of genes from supplementary tables. Genes are given as human symbols even where the study used another organism, and not in the table's order.

Column: 13062_2023_440_MOESM1_ESM.docx-2-Gene
Genes (16): TGFBR1 CDKN1B PPP2R2C PTGS2 HSP90AA1 RICTOR ELF3 JAK2 ITGB1 GDF15 CASP3 VEGFA GAPDH PPP1R12A EIF4A1 PHF5A
